Paper: PMC8093196
Source: Rummagene, which extracts columns of genes from supplementary tables. Genes are given as human symbols even where the study used another organism, and not in the table's order.

Column: 41467_2021_22653_MOESM4_ESM.xlsx-1f_Mouse_DNase-seq_ChIP-seq-target
Caption: feature vector consists of thousands of functional genomic annotations, as listed in Supplementary Data **1**  Supplementary Data 1
Genes (46): JUND, IRF4, KAT2A, RAD21, GATA2, GATA1, GATA4, CTCF, BHLHE40, MXI1, TCF12, ZKSCAN1, ETS1, SMC3, MEF2A, HCFC1, MYC, TAL1, POLR2A, ZMIZ1, ZC3H11A, CEBPB, E2F4, MAZ, MAX, USF1, TBP, NRF1, NANOG, GABPA, CHD1, NELFE, UBTF, MYB, ELF1, ZNF384, SIN3A, EP300, POU5F1, PAX5, RCOR1, FLI1, USF2, CHD2, MAFK, JUN
